Paper: PMC13710204
Gene lists read by software from the paper's tables and supplementary files (Rummagene). Names were converted to human gene symbols, whatever the organism studied; row order is not kept.

Column: 41590_2026_2686_MOESM1_ESM.pdf-1-Antigen
Genes (9): CCR2 CD19 CD24 CD34 CD4 CD8A FCGR1A PTPRC TFRC

Column: 41590_2026_2686_MOESM5_ESM.pdf-0-Antigen
Genes (10): CCR2 CD19 CD24 CD34 CD4 CD8A CSF1R FCGR1A PTPRC TFRC
